Paper: PMC12723240
Gene lists read by software from the paper's tables and supplementary files (Rummagene). Names were converted to human gene symbols, whatever the organism studied; row order is not kept.

Column: pbaf035.nxml-Table_3-Regulators
Genes (7): ALKBH5, FTO, IGFBP1, IGFBP2, METTL14, METTL3, YTHDF2

Column: pbaf035.nxml-Table_4-Regulators
Genes (31): ALKBH1, ALKBH3, ALKBH5, ALYREF, FMR1, FTO, METTL14, METTL16, METTL3, METTL4, NOP2, NSUN2, NSUN3, NSUN4, NSUN5, NSUN6, PCF11, PCIF1, QKI, TRDMT1, TRMT10C, VIRMA, WTAP, YBX1, YTHDC1, YTHDC2, YTHDF1, YTHDF2, YTHDF3, ZC3H13, ZCCHC4

Column: pbaf035.nxml-Table_7-Regulators
Genes (6): AZIN1, CDK13, COPA, CYP1A1, PHKA2, RNF123
